Paper: PMC7336512
Source: Rummagene, which extracts columns of genes from supplementary tables. Genes are given as human symbols even where the study used another organism, and not in the table's order.

Column: or-44-02-0650.nxml--Gene
Caption: were constructed based on the differentially expressed genes between the treatment groups (Fig. 3A, **Table I**)  Differential gene expression levels between MG63 cells and MG63-CdCl2 cells in the gene chipsISG15IFITM1OASLIFI6LOC728688COL6A3NDRG1RPPH1RN7SKRMRPFOXM1
Genes (7): COL6A3, IFITM1, FOXM1, IFI6, OASL, ISG15, NDRG1
